Source: Rummagene, which extracts columns of genes from supplementary tables. Genes are given as human symbols even where the study used another organism, and not in the table's order.

Genes (6): C4A, C6, C2, C3, C5, C7
Column: ao4c02058_si_001.pdf-22-Unnamed_0

Paper: PMC11360033
